Gene lists read by software from the paper's tables and supplementary files (Rummagene). Names were converted to human gene symbols, whatever the organism studied; row order is not kept.

Genes (18): AKT3 CDH11 COL1A1 COL5A1 CTNNA1 CXCL12 CXCL8 FBN2 FOSB FYRD1 GPC4 LEPR MMP16 RPL13A SOX11 SPP1 TGFB2 THBS1
Column: SCI2017-2450327.nxml--Gene_name
Caption: significantly increased to 143 ± 23%, relative to controls. In contrast, in mineralizing cells (**Table 6**)  Real-time RT-PCR analysis of three different female donor samples' hBMSCs, aged 24, 27, and 31 years in the mineralization stage. Analysis by Student's t-testCDH11COL1A1CXCL12FBN2FOSBGPC4IL8LEPRMMP16SOX11SPP1TGFB2TBRG1THBS1

Genes (14): CDH11 COL1A1 CXCL12 CXCL8 FBN2 FOSB FYRD1 GPC4 LEPR MMP16 SOX11 SPP1 TGFB2 THBS1
Column: SCI2017-2450327.nxml--Gene_symbol

Paper: PMC5420424
